Source: Rummagene, which extracts columns of genes from supplementary tables. Genes are given as human symbols even where the study used another organism, and not in the table's order.

Genes (244): IDS, MT-ND4, MT-ND4L, MT-ND3, BIRC3, TLE5, SSR2, LDHB, RSL1D1, SOD2, RPL34, RPLP2, RPL38, JMJD1C, RPL17, RPS21, CDC37, RPL7A, RPL18, EIF3G, PNISR, RPS17, FAM177A1, LMNA, RPS14, PFDN5, RPS26, RPL36, SORL1, RPS19, RPS5, AAK1, BAZ1A, EML4, DGKA, TOMM7, VAPA, RPLP1, RPL28, OCIAD2, RPL32, SON, CSDE1, RPL39, EEF1A1, RPL10A, MT-ND1, RPS23, N4BP2L2, RPSA, CDC42SE2, EIF3F, RPS10, NACA, GSTK1, RPS20, CCNH, RPL18A, THEM4, TPT1, MAL, KLF2, TMA7, FXYD5, SELL, TMEM123, RPL13, LTB, MBNL1, PCBP2, RPL9, GPX4, RPL23, RPL15, EIF3K, LEPROTL1, SERINC5, RPL35, MT-CYB, AQP3, ARHGAP15, GIMAP7, FTH1, CCR7, RPS18, JUNB, USP16, CUTA, COMMD6, RPS3A, RACK1, HNRNPA0, ASH1L, RPL21, RPL10, EIF3H, HNRNPA1, TXNIP, RPS3, RPS2, C12orf57, SLC38A2, RPL36AL, EIF3E, SF1, CIRBP, RNASET2, NANS, NABP1, ODF2L, ATM, NSA2, SRSF5, DDX24, EIF3L, TCF7, RPS9, NAP1L1, RPL37, UXT, APRT, RPS8, YPEL5, MT-ND2, RPL29, CDKN1A, EEF2, MT-ATP6, RPL30, SNRPD2, AP3M2, RPS15A, LSM5, CAMK4, RPS15, UBA52, YME1L1, ANKRD44, RPL27A, RPS27, FLT3LG, RPL11, RPL36A, RPL4, ICAM2, RPL19, RPS6, NDUFB9, RPS7, UBXN1, IL7R, BTF3, MACF1, DDX18, FOXP1, NOP53, RPS16, RPS24, PIK3IP1, SARAF, HAX1, DDX17, ANXA1, RPL35A, RPL37A, RPLP0, S1PR1, ILF3, LEF1, RPL12, C19orf53, PEBP1, RPL14, RPS27A, MPHOSPH8, STK4, UQCRB, LUC7L3, HINT1, COX4I1, MT-ATP8, SNU13, RPS25, RPL22, FAU, RPS29, EIF4B, RPS4X, GPR183, RPL31, CCNL1, EEF1D, KTN1, VMP1, RPL26, CD40LG, RPS11, RPL41, CCNI, GPSM3, RPL3, ANKRD12, PASK, RPS13, SSB, NKTR, DPP7, RPL13A, TOMM20, RPL24, ERP29, TRABD2A, SLC2A3, ATP6V1G1, RPL7, PABPC1, NOSIP, RPS12, SLC25A6, CNBP, IL6R, RSL24D1, RPL23A, RPL6, PPP1CB, ZRANB2, RPS28, SMDT1, RPL8, HNRNPH1, RPL27, BCAP31, CHD2, NDFIP1, NDUFS5, GCC2, MT-CO3, SMCHD1, SERP1, IKZF1, RPL5, EEF1B2, NPM1, COX7C
Column: media-2.xlsx-imm_6-gene

Genes (222): SPARC, APOC1, ATP5MC3, CETN2, FABP3, CD24, CENPX, DDT, TPM1, MPST, IGFBP4, PES1, SMPDL3A, YWHAH, KLHDC8B, NDUFB1, MSR1, LUM, HTRA1, METTL3, MT1X, ATP5PB, SOD1, COL1A2, C1orf54, CLDN4, MCRIP2, RAB5IF, CALD1, RPL31, PPIC, NAXE, DELE1, UGDH, NEXN, FXYD6, COL3A1, NDUFA13, NDUFA7, PET100, ATP5MJ, ATOX1, TCEAL1, S100A13, ATP5ME, CHCHD6, ATP5IF1, SMDT1, PKIB, DMAC1, UQCC5, FTL, COX6C, RAMAC, ACTA2, IFITM3, KRT18, MEF2C, ST13, COL6A3, OTOA, APOBEC3G, CYBC1, OGA, COX16, KRT19, ISG15, UQCR10, METRN, CSTB, MRPL27, UQCC3, MX2, SEM1, MRPS18C, MICOS10, ADIRF, KRTCAP2, TAGLN, PIN4, IFI27L1, EEF1G, AMFR, TREM2, FASN, MRPS14, ELOB, ECM1, SMIM29, ATP5F1C, TOMM5, ATP5MC2, TUT4, VPS35L, MRPL24, STARD10, SMIM30, ATP5PF, RBX1, TPD52, ATP6V0E2, DCN, RTL8A, NDUFV3, AP1B1, SLC12A5, CTSL, PNPLA4, NDUFA6, NUPR1, ATP5F1D, ATP5F1E, CBR1, SLC7A8, OLFML3, SELENOH, MORN2, SNU13, GATA3, FMC1, COL1A1, NDUFA1, NDUFAF8, TFPT, CRABP2, SERINC2, TRMT112, COX17, TRPM2, PIGP, SLC40A1, SFRP2, IFI27L2, CLDN7, CYB5A, POLR2L, RTF2, XBP1, NPM3, ZNF664, IFI6, CCL2, CRIP1, EMP2, EXOSC4, ACOT2, LY96, MTLN, HAGHL, ATP5PD, ELF3, MDK, SLX9, UQCR11, TCEAL3, H1-0, PLAAT3, MT-ND4L, IFI27, DUSP23, RTL8C, POLR2I, JPT2, PFDN4, UBE2V1, SLIRP, CHCHD10, MIF, GET1, APOE, ROMO1, SCD, ATP5MG, SNRPD3, FCGR3B, HMOX1, BGN, COP1, AGR2, TSTD1, MYL9, CCL3L1, ZFYVE21, COPS9, MMRN2, MAPRE1, HNMT, UQCRQ, POLR2F, MGST1, NDUFC2, PRMT2, CXCL12, SUMO3, SELENOM, BEX3, TYMP, RAB42, ATP5F1A, KRT8, ATP5F1B, ATP5MF, NOP10, ADORA3, KRT7, YBEY, ZMAT5, RPS27L, MGP, DHCR24, CEP15, ATP5PO, TENT2, AZGP1, LGALS1, JUP, ATP5MC1, GCHFR, NDUFA3, TCEAL4, ATP5MK, IFITM1
Column: media-2.xlsx-imm_8-gene

Genes (248): SYNE2, PHF11, TRAFD1, ZNFX1, TAPBP, ARLN, IRF1, SPATS2L, SAMD9L, GPR171, GZMA, BTN3A2, AAK1, RPL28, IFITM1, KRTCAP2, TRIM56, KPNB1, TPT1, HLA-A, PARP9, IRF7, SLFN12L, GBP1, GPR155, FYB1, PLSCR1, MYL12B, ANXA1, HERC6, CLDND1, LY6E, HLA-C, DRAP1, DENND2D, CD47, PARP12, TMEM123, PLAAT4, SRRM2, CHMP5, NDUFA3, TMED4, ATP6V0E1, IFITM2, IFI6, UTRN, DYNLT1, COTL1, TYMP, IFITM3, WIPF1, CMPK2, MRPL41, TNFSF10, PTP4A2, APOL6, STK17A, EPSTI1, NFATC2, CASP1, ZC3HAV1, SARAF, CD8B, USP15, RPS12, TMEM50A, IDH2, SP110, RNF149, GZMK, PSME1, PSMB9, STOM, PSMB8, RPL30, IFI44L, NT5C3A, PRMT2, NKTR, TAP1, ZBP1, XRN1, AKAP9, TRIM21, SHISA5, COX5B, NLRC5, MT2A, B2M, HM13, OCIAD2, LDHB, GIMAP2, PPP2R5C, MX2, SLFN5, REEP5, NUTM2G, PNPT1, CCL5, ADAR, GSTK1, CIB1, IFIT5, CCDC85B, IFI35, ISG15, IFI16, SHFL, CD48, SAT1, UBE2L6, STAT1, S100A11, SAMHD1, HLA-E, PPM1K, GIMAP1, NUB1, LAMP3, TRAM1, OAS3, HLA-B, TCF25, GIMAP4, RBCK1, TRIM25, OGFR, IL7R, HSH2D, MX1, NDUFS7, IRF2, LPIN2, GIMAP7, PSME2, IFIT3, IFIT2, NMI, EVL, ERP29, TRIM22, N4BP2L2, RESF1, NAPA, CHST12, EMB, IRF9, CAPN2, MGAT1, ZRANB2, TECR, EIF5B, RNF213, SAMD9, HELZ2, RNF181, OAS1, KRT10, HELB, CLEC2B, CD3D, NDUFB10, TRANK1, CD8A, PTPRCAP, TRIM38, SCML4, RSAD2, GBP4, MYL12A, GBP5, CD6, EIF2S2, EIF2AK2, TMA7, TRIM14, HCST, CD2, ODF2L, PTPRC, RPS29, STAT2, CD3G, OAS2, IL32, SMCHD1, ALOX5AP, MSL3, STUB1, PSMA3, XAF1, GSDMD, PARP14, WDR87, DTX3L, DDX60L, TRMT112, CTSS, CD3E, LAG3, PPP1R14B, GUK1, VIM, MRPL20, CDC42SE2, PPP1CC, LYSMD2, MBNL1, OASL, GIMAP6, TRADD, TC2N, IFIT1, TOP1, RIGI, ITM2B, RTP4, S100A6, PARP10, SP100, IFI44, TRA2B, BST2, TMSB4X, IKZF1, PRKD2, DDX60, PSMA5, LGALS9, PARP11, PARP8, SP140, ZFP36L2, N4BP1, LAP3, LNPEP, USP18, HERC5, ANKRD12, CD164, ISG20, CD38, GTF3A, IFIH1, TMSB10, NDUFA1
Column: media-2.xlsx-imm_9-gene

Genes (238): PTPRC, ITGB7, ZNF683, IL2RG, ALOX5AP, RUNX3, ANXA5, SAMD3, CTSW, TOX, CCL3L1, LCK, ADGRE5, IFIT1, GBP5, CD38, AKAP5, CD3G, HOPX, VIM, CD52, GZMA, PSMB10, ITGA1, PSMB9, ACTB, ABI3, KLRC1, FASLG, SAMD9, HCST, HLA-DPA1, EVL, GZMB, SLA2, SLC7A5, IFITM1, CD3E, MT2A, OASL, SLA, ARPC5L, GALNT2, TMSB4X, MSN, GAPDH, RGS1, VCAM1, CAPZB, GABARAPL1, SERF2, JAML, JAKMIP1, SIRPG, HLA-B, TNFSF10, ATP8B4, PARK7, CD8B, TSEN54, PLSCR1, CORO1A, ZEB2, CD96, RBPJ, CLIC1, CCL3, PRKCH, APOBEC3C, C12orf75, PTPN22, LGALS3, RAB27A, ARPC2, EOMES, XCL2, B2M, IDH2, CCL5, ITGAE, SAMD9L, ACTN4, XAF1, THEMIS, LCP2, CAP1, ACP5, IRF7, CD8A, SYTL3, CD3D, PAG1, BST2, CYBA, LCP1, ADGRG1, ITGB1, SP100, TNIP3, FKBP1A, IFI35, UBE2L6, DUSP4, GUK1, HAVCR2, PSTPIP1, CRTAM, LSP1, CD247, ATP5F1E, USP18, MT1F, CFL1, RAC2, RABAC1, KLRD1, HLA-DRB5, SNAP47, FAM3C, PTMS, MYL6, DRAP1, ISG15, CLEC2B, COMMD7, IFI44L, PPDPF, NKG7, MYL12A, PPP1CA, TAP1, FABP5, CD7, IFI27L2, RNF213, SRGN, SEPTIN7, PLAAT4, SH2D2A, ISG20, CCL3L3, IFI16, SPRY1, GOLIM4, S100A11, ITM2A, CCL4L2, SIT1, TMSB10, CBLB, SHISA5, CTSC, HLA-DQA1, DOK2, HLA-DRB1, CKLF, LY6E, CXCL13, S100A4, PGAM1, SH3BGRL3, OAS1, CCL4, TNFRSF9, PDCD1, IFITM2, HLA-DPB1, IFNG, SAMSN1, ACTG1, KRT86, CD63, CSF1, COTL1, GNLY, RHOA, SUMO2, CCND2, PLEKHF1, CARD16, GZMH, ZYX, PTPN7, MX1, EPSTI1, GYG1, PHLDA1, IFI44, HLA-C, HLA-A, CHST12, S100A6, CLIC3, ETV1, PLPP1, PTPRCAP, PSMB8, CTSD, ID2, TIGIT, IFITM3, APOBEC3G, CTLA4, CD27, PFN1, TPI1, PSME1, CCR1, IL32, CST7, CD200R1, MYL12B, PSME2, SRP14, AFAP1L2, SRGAP3, MYO7A, TNFSF4, CD99, LGALS1, NCOR2, LAG3, CXCR6, PLAAT3, IL2RB, RSAD2, NDFIP2, KIR2DL4, LYST, IFI6, IKZF3, EIF2AK2, PSMA7, PRF1, CDK2AP2, CD2, CLEC2D, RBCK1
Column: media-2.xlsx-imm_10-gene

Genes (250): IFI30, RPL41, SLC25A6, MNDA, LST1, LILRA5, GSTP1, SLC2A3, BTF3, RPL27, HLA-DQB2, RPL32, RPL38, S100A10, HLA-DQA1, RPL37, LIMD2, NRARP, RPS21, RPL37A, IRAK3, RPL28, CD55, CST3, CSF2RA, RPL11, CYTIP, CD1C, ARPC3, VSIR, SULF2, LRRFIP1, WAS, ACTG1, RPS19, SEPTIN6, H3-3A, RPL8, RPL39, RPS16, PKIB, CD1B, RACK1, GLIPR1, RPS8, RIPOR2, RPL9, RPS4X, RPS27A, HLA-DPB1, LGALS2, ANXA1, S100A12, RPL21, RPS13, H3-3B, RPLP2, RPL10A, SYAP1, SRGN, COMMD6, RPL35, TAMALIN, FLNA, RPL13, CLEC10A, RPS11, RBM3, CLEC4A, RPL36, IFITM2, COTL1, RPL23, S100A4, UBA52, RPL24, RPS24, RPL34, RPS25, IL1R2, RPL27A, LSP1, GABARAPL1, CYP2S1, PLAC8, FPR1, FGL2, CFP, HLA-DQB1, DDX21, TNFRSF1B, CORO1A, IL1B, IGSF6, PFDN5, RPS3A, PARM1, ATP2B1, CARD16, SERP1, GPAT3, SERPINA1, NLRP3, FCER1A, RPL10, RPL5, RPS12, GCA, CPVL, GDI2, PTPRC, RPL15, GK, FGR, JAML, RPL30, RPL18A, RPL12, EEF2, CD1D, PPA1, HNRNPA1, CD48, EIF1, RPS27, PAK1, CD1A, CSTA, LYZ, PHACTR1, RPL7A, SH3BGRL3, CASP1, RPL14, ARL4A, SPIB, RPS14, RPL13A, RPLP1, RPS28, GMFG, CHD1, EEF1B2, RPS3, RPL6, RPS10, METRNL, S100A8, EZR, PLAUR, GPR183, ICAM3, CNN2, HLA-DMA, RIPK2, EIF3E, EIF3F, STX11, RPL26, AREG, PGLS, MXD1, EIF3M, RARA, ASGR2, C1orf162, EREG, DUSP1, CD52, S100A6, S100A9, LCP1, RPS29, RPS23, TUBA1A, INSIG1, NACA, EEF1A1, FCN1, NDRG2, RPL23A, PPIF, RPL19, LTB, NAMPT, MCL1, HLA-DPA1, RPL7, AVPI1, CACNA2D3, CTSS, RPL4, HLA-DQA2, VCAN, CD1E, ITGAX, C19orf38, RPL22, RPL36A, CYRIA, FKBP5, RPL18, PABPC1, ALDH2, STK17B, CX3CR1, AP1S2, CEBPD, RPS15A, MARCKSL1, CD207, SLC38A1, RPSA, PTPRE, RPL29, RPS9, HLA-DRB1, SERPINB1, PNRC1, EEF1D, SMAP2, RPS6, RPLP0, VASP, TES, EIF3H, JMJD1C, TIMP1, RILPL2, RPS18, RGS2, RPS15, PRELID1, TPT1, RPS7, EIF3K, REL, CST7, RPS2, RTN1, ACTB, ARPC1B, TET2, TKT, AIF1, RPS5, RPL35A, HLA-DRA, FAU, PID1
Column: media-2.xlsx-imm_11-gene

Genes (241): SIRPG, LAT, ICA1, CD40LG, VDR, S100A11, LIMA1, IQGAP1, ADGRG1, LAIR2, SYT11, PPARG, TBXAS1, ARMH1, CD4, SRGN, CIRBP, CTLA4, SLC9A9, ANKRD55, TNFRSF25, SFXN1, SMCO4, NDFIP2, HINT1, B2M, FAM107B, FKBP5, GNG5, PKM, PDE3B, ALOX5AP, TNFSF8, CYSLTR1, IKZF4, ELAPOR1, CD109, NINJ2, STING1, NR3C1, HMGN1, PHLDA1, NFKBIA, TMSB4X, MAF, BST2, SERF2, RGS2, IGFBP4, ZBED2, GADD45G, CD84, METTL8, TSPO, RORA, TNFSF13B, RHOA, NMB, ACTG1, PGM2L1, CCDC167, ITGB1, PTTG1, TYMP, HSPB1, TMSB10, CTSB, TOX2, CAPZB, SH2D2A, RGS1, CDK6, S100A4, SH3BGRL3, BATF, EDF1, FABP5, BBLN, TGIF1, IL2RG, OAZ1, BTLA, PMAIP1, ARPC2, NPDC1, SMARCA2, TOX, PRDM1, RAC1, DGKH, SLA, MYL6, DYNLL1, CORO1B, RDH10, HNRNPLL, UCP2, CD247, MS4A6A, ATXN1, EID1, GNA15, PFN1, NAP1L4, PHEX, TRPS1, HLA-A, UBC, SH2D1A, CH25H, GALM, SMS, LY6E, CCDC50, TSHZ2, RBPJ, ANAPC16, COL9A2, MYO7A, CLEC2D, FBLN7, ICOS, SESN3, LMCD1, LCK, BLVRA, TRABD2A, SARDH, SUMO2, PAG1, MT2A, RGS10, ZNRF1, CXCL13, PARK7, CCDC6, SEC11A, ETV7, PDE4D, IFI44, NDUFV2, GPRIN3, FAIM2, PHACTR2, TNFRSF4, KCNK5, LIMS1, RILPL2, CHN1, COTL1, CTSL, IFNG, HLA-B, SEM1, SNX9, PDCD1, SOD1, STAT1, GK, CPM, SPOCK2, CD3D, YWHAQ, RAB11FIP1, TANK, GAPDH, IGFL2, IFI6, PTPRC, OXNAD1, TRAT1, CD2, ISCU, TBC1D4, CNIH1, FYB1, AHI1, DNPH1, EPSTI1, BIRC3, ELMO1, TIGIT, POU3F1, MTHFD2, PRDX1, FKBP1A, CAMK1, YWHAB, TIAM1, ID2, CALM3, ALDOA, MSI2, GNG4, GMFG, BHLHE40, SRP14, LBH, IL21, AGFG1, ARL3, TNFAIP8, ITM2A, PGAM1, SAMSN1, NCOR2, IFI16, PTPN13, PAM, CD3E, ARPC1B, ARID5B, CCNI, EED, RNF19A, CD200, VOPP1, BRK1, GEM, PTPN11, TPI1, KLRB1, LHFPL6, ENTPD1, VDAC1, ETS1, PDE7B, SERPINE2, PLIN2, DUSP4, CFLAR, CD6, MFHAS1, ACTB, RHBDD2, TNFRSF18, PKIA, ZNF281, CD82, PPP1CC, IL6ST
Column: media-2.xlsx-imm_12-gene

Genes (221): PKMYT1, APOL1, GATC, SLC2A10, ESRP2, FPR2, TFDP3, TSHZ1, GINS2, TMIGD1, TRIM72, ZNF287, THNSL1, KRTAP29-1, HEPH, CD300LD, CHD6, VPS18, PMP2, GGTLC1, GCNT7, TP53INP2, DOC2B, PHOSPHO1, RAD52, GLYAT, CDC42EP4, KLK15, FGF20, LPCAT2, TNFAIP1, MACROD2, FAM187B, ZNRF4, ROM1, PTAR1, ATXN10, PRX, UPK3A, PLA2G3, IFNA21, CSNK1A1L, PGPEP1, KIF20B, NOTCH3, ZNF843, USP30, RPGRIP1L, GTF2F1, CYB5R2, MB, MAPRE1, TM4SF5, PTGES3L, ZNF536, CNTNAP1, SERPINA5, FDXACB1, EXOC3L2, RABGGTA, ID1, FOXN4, ADAD2, SENP3, LIN7B, NEURL2, CPLX4, NOS2, EXPH5, GRIN3B, ICAM5, ECHDC3, WDR83, TCF7L2, NGRN, NRG3, RFPL1, RPRD1A, SALL3, HRC, FLT3, HECTD2, TXNDC16, TUBA8, NPIPA7, KLK5, NPIPB9, CDPF1, PI15, POFUT1, ZNF521, HHLA1, MAP1LC3A, CLDN14, MTFP1, USP32, CHEK2, TIMP2, NETO2, DBNDD1, EFCAB3, CYGB, SHCBP1, SOCS6, LRRC37A2, DDTL, NOG, SEC14L5, LGMN, C11orf91, FAM216B, OMG, CREB3L3, CSRNP2, OR1M1, OR8S1, ILK, RSPO4, PPY, SERPINB8, C5AR2, SCNN1A, SYCN, DEFB127, CTHRC1, TP53TG3C, BPY2, KRABD4, SPRYD7, DNASE1L2, NCAN, RAB20, PEX11G, SLC25A10, PIK3R2, SLC52A3, ZNF606, PXMP4, DDX19B, CADM1, RABL6, PASD1, THEM6, DCAF10, LGALS12, SERPINB4, SETD4, GPR4, SERPINB10, NOVA2, ZNF432, INTS2, SPPL2C, CT47A10, BAIAP2L2, IFT20, STH, ZNF324, SMIM17, FCGRT, C16orf78, OSBP2, CORO1C, OR10Q1, ALPK2, STARD13, ZNF135, DAO, SACK1E, CT45A1, DDX10, SECTM1, HOXB4, SLC12A4, DUXA, KCTD10, TOMM6, PIPOX, TMEM101, COX6B2, WNT3, TPCN1, GPR142, TNPO2, CEACAM5, XRCC6, TIGD7, CASS4, DDX23, CPT1A, TAF6L, KLK11, DEFB118, KRTAP20-3, NDOR1, NAT14, NXPE4, COPS3, ACD, ZNF383, POF1B, ZNF250, RAPGEFL1, AKT1, TMEM220, NCKAP5L, GAA, TTLL6, PCSK4, ZSWIM3, MT1M, ZNF841, VSIG10L, CYP4F22, RAMP2, CAMTA2, SLC35G1, CIMAP1A, RPP30, TUBG1, PCMTD2
Column: media-2.xlsx-imm_13-gene

Genes (242): CCNB1, KIF2C, CEP55, E2F2, TROAP, RRM2, TTK, CDC25C, CENPP, SMC4, TMEM237, DEPDC1B, PBK, SPAG5, PLK1, GMNN, H3C2, NCAPG, DUT, GGH, FANCD2, UBE2C, ANLN, MAD2L1, SACK1D, HJURP, TPX2, MND1, BIRC5, CENPH, CDKN3, MTFR2, POLQ, KIFC1, ZGRF1, PXMP2, SKA3, CBLN3, B3GAT1, RUMY2, H3C8, BRCA1, DONSON, EZH2, DHFR, KIF20A, CENPO, PIF1, CKS1B, UHRF1, TIMELESS, KNL1, ECT2, CKAP2L, ORC6, RFC5, FANCI, CCNB2, TRIP13, RMI2, ASF1B, MIS18A, SPDL1, NCAPH, SMC2, NEIL3, CENPW, AURKA, RAD51AP1, CCDC34, ESPL1, NUF2, H2AC16, ORC1, INCENP, GINS3, SPC25, PAQR4, PCLAF, CDT1, STMN1, MELK, BARD1, CIT, PTTG1, CIP2A, RCCD1, BUB1B, DTYMK, HMGB3, MKI67, FOXM1, ARHGAP11B, TOP2A, DDIAS, HMGB2, CDCA7, LRR1, GINS2, PIMREG, PKMYT1, ZNF367, ESCO2, RECQL4, CCNA2, TCF19, CTNNA3, SAC3D1, XRCC2, POLE2, PARPBP, MYBL2, RFC3, E2F8, GTF3C4, DNA2, C21orf58, PRC1, CENPA, H2AC12, MXD3, MCM2, CENPF, TRAIP, CCDC150, MCM7, TMEM106C, NDC80, CDCA3, SGO1, CENPE, MCM5, TK1, RACGAP1, NUDT1, GINS1, POLD1, DIAPH3, RAD54B, PLK4, CCNF, SNRNP25, E2F7, OIP5, CDCA5, CDC20, PHF19, GINS4, KIF18B, SGO2, FAM111B, POC1A, PSRC1, FANCG, APOBEC3B, H3C3, LMNB1, H1-5, KIF18A, SLC29A1, HELLS, RNASEH2A, H4C3, TYMS, PCNA, GTSE1, CDCA2, RFC4, DSCC1, NCAPG2, WDR62, KIF22, HROB, EXO1, SKA1, CENPN, ATAD2, CENPU, DEPDC1, ACOT7, MCM6, KIF14, CDK1, BRCA2, CPAP, ANKRD35, DHRS7B, ATAD5, TUBA1B, HMMR, FANCB, MCM4, CDCA8, ARHGAP11A, KIF11, FIRRM, PRR11, SPC24, LIG1, CDC45, TUBB, CENPK, DDX11, ASPM, SUV39H2, CDC6, KIF4A, DLGAP5, NRM, FEN1, WDHD1, POLA2, RAD54L, ST14, CDC25A, UBE2T, CENPM, ZWINT, GRTP1, CCNE2, ARHGEF39, DYNC2I2, BUB1, KIF23, TP73, FBXO5, MCM3, NCAPD3, KIF15, NSD2, TICRR, HMGN2, STIL, CLSPN, MCM10, CHAF1A, NEK2, DTL, NUSAP1, SUV39H1, AURKB, CHEK1
Column: media-2.xlsx-imm_14-gene

Genes (213): MAP3K7CL, EMILIN3, CNN1, CYP4F3, TMEM97, SYT4, TJP2, PALM3, CST5, FUT2, C11orf87, DNMT3B, CLDND2, SEL1L2, NR2C2AP, ARMC7, SLC27A4, ETS2, AICDA, DIRAS1, KCNJ2, LRRC37A, KLK1, BFSP1, CCDC8, MT3, KIF19, ZHX3, MISP, PLAGL2, SERPINB2, TNFSF13, RAB39A, A4GALT, MYH7B, CNTNAP3B, RIT2, NCCRP1, KRTAP9-7, ANGPTL6, ZIM3, CNOT12, PSMC3IP, ZNF319, HMSD, NRTN, FPR1, BTBD17, CALR3, ANKFN1, TTC28, MMP2, PPFIA3, CTCF, GGT6, ARHGEF18, CA4, APLN, PEBP4, CBLN3, BEX1, GAL3ST1, LMTK1, ARHGAP44, CCDC42, RASD2, INPP5J, LCAT, APOC2, KLK9, GSTT2B, E2F1, MYL4, MMP28, GLYAT, OR52J3, CPSF4L, KIAA0930, SYN3, ZNF554, C1QTNF1, ZNF596, CNTNAP4, CACNA1G, GNRH2, PIWIL1, CLTCL1, ZNF337, ALOX15B, ICAM4, WNK4, SHC2, HSFY1, DESI1, EXOSC6, NAGS, OR1D5, FLCN, CD300C, PRODH2, NEURL4, DEFB125, TBC1D28, CRB2, TMEM45B, CSTF1, MYT1, PRSS53, GP1BA, PRDM7, OR10H4, CGB2, KRTAP2-2, APBA1, ZNF324B, TUBB3, SCRT2, C10orf90, SLC27A1, MRPL12, SERPINB13, OR1I1, GRAPL, TBC1D16, PRKACG, IGLON5, KCNH6, MT1B, ZNF443, MAPT, ZSCAN1, ADM2, DNAAF19, PKDREJ, CILP2, HDC, CDY2A, PTGER1, GPR179, ACE, PTPRS, BRIP1, CCDC40, HSD17B1, LINGO3, F8A2, C19orf18, HOXB13, SLC4A11, THEM5, CNDP1, TLE6, FBLN1, ZBTB45, HIPK4, ZMYND15, PSPN, KRTAP20-2, C17orf100, JUP, SULT2B1, DAZ4, TSSK2, BPIFB1, RLN3, CCDC178, CHAF1B, FLT3, SLC16A8, ERG, HRH4, MT1H, TNMD, OR9K2, EFNA2, EXPH5, PDE4C, C5AR1, TTYH1, EPN3, ZNF71, ATP8B1, SEC14L2, CCR10, NANOS2, SLC25A52, CEACAM7, SIGLEC15, ASIP, LSM4, MPP2, POU2F3, C18orf21, FBXW9, VN1R1, KCNC3, SLC38A8, TMEM88, PCGF2, FOXRED2, MYO15A, MBD3L1, KLK4, UTS2R, GAST, SPDYC, ZNF585B, AARSD1, ODF4, KLK13, FBXO27, PPP1R14D, DEFB116
Column: media-2.xlsx-imm_15-gene

Genes (249): PCLAF, BUB1B, KIF4A, DUT, NDUFS8, NUSAP1, CENPE, HMMR, MCM6, BUB1, CDCA4, NCAPD3, IQGAP3, TK1, E2F8, MCM4, STIL, CLSPN, LMNB1, PKMYT1, INCENP, KIF23, EZH2, H4C3, MXD3, RECQL4, CENPF, CCNA2, TPX2, H2BC9, ESCO2, KIFC1, GINS1, CPAP, KNSTRN, H3C8, KIF11, CENPW, TIMELESS, DLGAP5, CEP55, KNL1, PXMP2, ECT2, ZWINT, GGH, H2AC12, SMC2, ORC1, GINS2, RFC3, SGO2, MCM2, TCF19, CENPN, NDC80, AURKB, CCNB1, KIF20A, C9orf40, TEDC1, PRR11, RANBP1, PARPBP, DYNC2I2, FEN1, DHFR, MZT2A, PRC1, NDC1, SACK1D, ASF1B, GMNN, RMI2, PARM1, KIF18A, CENPX, KIF15, NCAPG2, UHRF1, FAM111B, NME1, PTTG1, CDCA5, DSCC1, CDC25B, CENPU, MCM3, BIRC5, ARHGEF39, TMPO, ARHGAP11B, PCNA, CENPS, POLQ, FBXO5, POLE2, CSE1L, CENPL, CKAP2L, SPC24, KPNA2, MCM8, FANCI, KIF2C, NCAPG, POC1A, ANP32E, ZWILCH, DNAJC9, CDCA7, ASPM, BLM, TUBB, H3C2, ATAD5, DEPDC1B, SAC3D1, MTFR2, MMP9, UBE2C, ANLN, VRK1, NEIL3, PRIM1, CDKN2C, SKA3, HMGB1, STMN1, DEPDC1, NPM3, RCCD1, TACC3, WEE1, CIT, WDHD1, FANCD2, XRCC2, CKS1B, PLK1, UNG, CDCA8, THOP1, CCNB2, TUBA1B, CDT1, RPL39L, SNRNP25, H1-3, MND1, CDCA2, OIP5, CDK1, SPDL1, HIRIP3, FANCG, HJURP, RFC4, SASS6, CCNE2, NEK2, LRR1, MELK, FOXM1, H1-4, CARHSP1, RPA3, UBE2T, AURKA, TTK, HMGB3, TEX30, ARHGAP11A, DTL, CDC45, PLK4, CIP2A, TYMS, MCM7, GPSM2, GTSE1, KIF14, PHF19, FANCA, DTYMK, SLC9B2, NUF2, NCAPH, H2AZ1, SMC4, RACGAP1, RRM1, CTSK, CDKN3, PIMREG, CCDC34, ATAD2, RAD54L, SKA2, NSD2, CA2, PAICS, PARP2, SPC25, E2F2, KIF18B, RBL1, RAD51AP1, SGO1, MCM10, CKAP2, SLFN13, BARD1, PBK, MAD2L1, CDC25A, SPAG5, H2AX, TOP2A, CMSS1, CENPH, MKI67, H1-5, CD1A, HMGB2, E2F1, TRIP13, CENPK, CDC20, SKA1, ORC6, CDC25C, CHEK1, CKLF, HELLS, TMEM106C, TROAP, CCNF, CDCA3, CENPA, RRM2, EXO1, MYBL2, HMGN2, BRCA1, CENPM, TRAIP, ITGB3BP, OXCT1
Column: media-2.xlsx-imm_16-gene

Genes (246): SELENOK, VPS37B, DUSP6, SNRPN, TSPYL1, FOSB, JUN, PTGS1, LYL1, IKZF3, STIM2, GPR65, FER, CHST12, KCNH2, PIK3R6, RAB44, NMT2, GALNT6, NFATC1, PROCR, TSTD1, MAOB, IL18R1, LAT, PRKX, HPGDS, CD69, SKAP1, SLC44A1, IL33R, RHEX, SPECC1, GRAP2, ATP2A3, NHSL3, C15orf61, TTC39B, KIT, SOX13, MITF, LAX1, NTRK1, CAVIN2, RHOH, BTN3A2, SEC22C, CTNNBL1, ELF1, ZNF48, HDC, SLC26A2, TMEM233, UBB, FHL1, CD82, KIAA1549, PBX1, ABHD17B, LAPTM4A, P2RX1, SYTL2, DNAJB4, MAST4, HSD17B12, LMO4, RAB33A, TTI1, CTR9, BEX2, STX3, BMP2K, MCTP2, JAKMIP2, PAQR5, CRBN, GATA2, BATF, EFCAB14, TENT5A, MARCHF3, ALOX5, CTSW, SLC18A2, RAB37, RAB27B, RASSF1, PLAT, TTLL7, TMEM255B, CCDC71L, DNAJA1, RAC2, TPSD1, NTM, TESPA1, SYTL3, ZNF704, ALDH1A1, DHRS9, ITM2A, BTN2A2, SOCS1, PTPN7, PHF1, FHL3, RALGAPA1, SVIP, RGS13, FXYD5, TNIK, RENBP, DLC1, MAPK1, MEIS2, TMX4, HS6ST1, SLC2A3, AHI1, CSF1, CATSPER1, MYADM, VWA5A, HPGD, CADPS, SVOPL, YAF2, ADCYAP1, WIPF2, TSC22D2, CAMLG, ESYT1, CAVIN1, CHPT1, RHBDD2, ARMH1, PRKD3, ALS2, LMNA, TAL1, LTC4S, TMEM44, SKIL, BEX4, ARHGEF6, UBA7, KLRG1, TDRD3, C12orf57, MBOAT7, JUND, AMHR2, TPSAB1, ITGA2B, VEGFA, CTTNBP2, PHTF1, LEO1, SAMSN1, EGR1, NR4A1, TESC, CPA3, GALC, IL4R, CTSG, RPS6KA5, CNRIP1, CDK15, SYAP1, BHLHE40, BTG2, ALG13, TMEM220, KRT1, HSP90AB1, SMYD3, DDIT4, GATA1, HS3ST1, B4GALT5, TSEN54, ATP6V0A2, FOXP1, ANXA1, CLU, ADRB2, ABCC4, AKAP5, TSPYL2, ST3GAL4, CD52, UNC13D, FERMT2, GNPTAB, ITM2C, PKIG, SERP2, HSPA1B, MSRA, PARP4, NDEL1, TRIM24, BACE2, NSMCE1, CALB2, MLPH, AQP3, NFKBIZ, TMEM154, TUBA1A, DUSP10, SIGLEC6, ADAM12, TMOD1, ZNRF1, PLPP1, GCSAML, ANKRD28, EPB41L1, SLC24A3, ENPP3, DDIT3, PRSS12, MAPK6, TPSB2, GMPR, NDFIP2, CDC42EP3, ACSL4, VAT1, SLC45A3, PRDX6, RHOBTB3, EGR3, IDS, STXBP6, STXBP5, TPSG1, CLCN3, MS4A2, ZBTB20, ACOT7, HLTF, BTK, DNAJC19
Column: media-2.xlsx-imm_17-gene

Genes (221): IGFALS, ZAP70, GNLY, CASKIN1, TRIM49, FANK1, TAS2R3, KLRF2, REM1, TMPRSS2, PLEKHG6, KRT13, GZMA, TKTL1, NR5A1, CXCL13, PRM2, EYA1, ZNF683, CSMD3, TMEM86B, LYNX1, PAQR4, TSPYL5, DDI1, FRMPD3, ICOS, PLXNB3, PPIAL4D, CXCR6, TAF7L, GZMK, PTK6, RRAS2, B3GNT4, OR8U3, RIMS4, BRS3, PANK1, FMO4, MAFA, NTF4, KCNB1, FGF16, ANKRD7, GGTLC1, HOXC5, INSL3, RGS22, TCAP, VHLL, LRP5, KERA, MAT1A, HORMAD2, A2ML1, CALHM1, CNTD1, WDR93, CYP1A2, PLIN1, PNLIPRP1, SP7, SYT15, FAM25C, RIPK3, OR56B4, MCHR1, HYKK, TBX22, SPMIP6, C10orf71, MALRD1, OR51F2, NPAS4, ANKRD62, FBXO16, CD8B, SV2A, CD248, ANK3, TRPM6, WASF3, DNAAF11, CXorf65, UNC119B, ZNF488, MAGEE1, CKMT1B, GOLGA6D, APC2, PEX12, LCK, GLS2, FNDC8, GPR52, ADORA2A, SCN2B, RGS21, ADCY10, PLCE1, HOXB5, ADAMTS20, CTXN2, ENDOD1, TMEM139, CTLA4, SIRT4, EFCAB3, PKLR, VANGL2, EBLN1, KCNV1, OR51Q1, TMPRSS9, SOX17, IKZF4, ZNF329, RAX2, TIGIT, FAM9C, IL26, CCDC62, CSH2, RIMBP3B, C19orf33, COL5A3, AANAT, SLC25A2, CIMAP1A, OR51M1, CD160, KCNA5, PROSER2, HCN2, RTL1, LRTM3, WDR76, PRG4, ADCY4, USH1C, ABCC1, CEACAM6, NELL1, AQP8, C16orf89, C8orf48, MRGPRX4, PYHIN1, SIX1, ERCC6L, LRFN1, NUP210L, CORO2B, ATP6V1G3, S100A5, TRAT1, KLK14, FSCN3, CXorf51B, VSIG8, FAT3, CD96, GALR3, PDCD11, WNT1, KCNH5, E2F7, PTF1A, ALDOC, DUSP9, FXYD1, C1QL4, NPAS3, CDK2, CABLES2, OR2AP1, INHBC, WNT10B, EFNB3, CHST8, KRTAP5-2, ELSPBP1, IL17C, LINGO3, FADS6, CBX7, BBS1, LRRC10B, CERS1, SNPH, MYRF, SULT1A4, SLC29A2, XG, CBFA2T3, SLC22A9, C22orf31, MC5R, CD8A, TRPV3, RDM1, TMEM26, MATR3, ADAMTSL3, WSCD1, SLC17A6, AMH, MEP1B, GUCY2C, LPAR4, ARHGAP28, ZNF286A, C1QTNF6, DNAJC28, OR52B6, ZDHHC13, ARHGAP39, CEACAM7, GTF3C4, IGFL3
Column: media-2.xlsx-imm_18-gene

Genes (243): PRKCB, RPSA, NIBAN3, COL24A1, LILRA4, SUSD1, SEL1L3, CYB561A3, LRRC26, GPX7, EZR, TCF4, RPS5, SLC7A5, CLN8, COMMD6, CYFIP2, P2RY14, CHAF1A, HINT1, AREG, YPEL5, RPS23, PHEX, PACSIN1, SOX4, PDE7A, TXN, SPCS1, RPL3, EGLN3, DUSP5, RPS13, ASIP, GPR65, WNT10A, SLC20A1, SIDT1, SUB1, SHD, PTCRA, SLC15A4, RPS15A, STAP1, SEC61B, SIT1, RPS27A, CXCR4, RPS6KA4, RPL32, SLC44A2, BTG2, GNA15, CIB2, NME8, SCT, NSMCE3, ERN1, ODC1, BLK, RPL34, ARID3A, NEK8, POFUT3, HERPUD1, CDKN2D, RHEX, POLB, RPLP1, PLD4, PAXX, SMIM5, EEF1B2, MZB1, IFNLR1, LTK, WDFY4, RPL13, JCHAIN, TNFRSF21, MAP2K6, RPL7A, CCDC50, TCL1A, PLP2, MPEG1, LAMP5, SMC6, SSR4, LTB, C12orf75, CXXC5, RAB11FIP1, GNG7, PMEPA1, NR4A3, ANKRD11, NUCB2, TTC39A, HIGD1A, NGLY1, SLC7A11, RPS4X, DERL3, SRSF7, SMPD3, TSPAN13, GRAMD1B, SLA2, GLT1D1, HSP90B1, PPM1K, CHML, ZBTB18, SMIM3, GAPT, RPL29, ST6GALNAC4, CARD11, LY9, PLXNA4, DRD4, SLC12A3, SEPHS1, RPS16, GZMB, RASD1, CCDC186, ZC3HAV1, EEF1A1, GPR183, LPIN1, HIVEP1, ZFAT, ADGRG5, FCHSD2, CUX2, OFD1, VIPR2, FYTTD1, RPS6, RPL6, KRT5, RPL11, PFKFB2, SELL, RABGAP1L, ADAM19, ITM2C, RPL37, PRMT9, RPL22, TARBP1, AFF3, SLC35F3, DCK, RGS7, CXCR3, ERP29, PLAC8, IFI44L, GPM6B, BCL2L11, PTPRS, RPS14, PPP1R14B, IRF7, PTGDS, CDYL, LDLRAD4, ADA, CREM, RPL35A, IRF2BP2, KCNK17, CCDC69, TPM2, CD2AP, RPS28, ZDHHC17, TNFRSF17, EPHB1, RUNX2, PARK7, FAM53C, RPS3A, PPTC7, RPS12, OPN3, UGCG, RPL9, COBLL1, TRAF4, NACA, MAP1A, SLC32A1, RPL30, ABHD15, SEMA7A, IL3RA, MAPKAPK2, GNL3, SCAMP5, RPLP0, PROC, RPL10A, FLNB, N4BP2L1, ALOX5AP, SFT2D2, BCL11A, IRF8, INPP4A, SPON2, APP, TMIGD2, SEPTIN1, IRF4, SELENOS, RPS27, MMP23B, IDH3A, RPL5, SERPINF1, NR3C1, CLEC4C, RRBP1, AEBP1, SCN9A, RPL21, RPS8, VASH2, RPS7, MYBL2, OGT, SLC38A1, SPIB, UBE2J1, RUBCN, DNASE1L3, SRP14, CLIC3, RPS11
Column: media-2.xlsx-imm_19-gene

Genes (237): ARID3A, AKTIP, PAICS, NAGS, AFF3, PRKD2, RASGRP3, TGIF2, ECHS1, ANKFN1, MBD4, MZB1, DTYMK, TIMM10, PLAGL2, HMSD, STX7, MBD2, MMP2, BANK1, PARP1, DNAJC10, CKS1B, SCRT2, PHACTR1, ARHGAP44, BASP1, CDKL1, CCDC50, CR2, DESI1, GAPT, DERL3, BEND5, CNTLN, WNK4, FCRL5, BFSP1, GM2A, BIRC5, CLIC4, CD1C, KCNJ2, UBE2E2, CHI3L2, MEF2C, CDCA7L, ITGB3BP, NR2C2AP, MAGED4B, LRRC37A, LY86, CXXC5, NUDT15, HMGA1, LSM4, HMGN2, ACE, MARCKS, FOXRED2, EXOSC3, IFT57, TNFRSF17, TOR3A, PHF19, HRH4, NIPSNAP3B, FLCN, DBNL, CD180, MRPL12, MYT1, FEN1, NCF1, SPC25, CDKN3, DDX3Y, AARSD1, UBE2T, INPP5J, RALGPS2, PDLIM1, MAD2L1, ACOT8, DNMT3B, CENPW, RHBDF2, MCM7, SMIM14, SNX2, DIAPH3, FCRLA, GTSE1, TFEB, PNMT, CTCF, GLRA2, TBX22, UBQLN3, E2F1, ZNF585B, CTSH, STMN1, FUOM, HELLS, ASPM, CCDC40, RELB, RBM23, CSTF1, COQ9, BCL11A, FGD2, RNASE4, CDC20, ARHGAP24, C19orf25, CCR10, EDEM2, SKAP2, PCGF2, COX6A1, OR13C4, SH2B2, DERL1, LSM5, TCF4, FBLN1, ORC6, OR10H3, RCN1, SH3BP5, ORAI2, PLEKHG1, MRPL4, TMEM243, ZNF90, ZBTB45, CCAR1, COBLL1, CCNB1, CLSPN, DDX39A, CINP, OR7A10, SLC52A3, LRR1, SPAG7, GTPBP4, DHFR, WDR73, UBE2J1, H1-2, UBE2C, KIAA0930, PICK1, CNTROB, FCGR2B, SND1, DEFB103B, POU2AF1, FKBP3, TLR10, TYMS, MLX, TMEM97, OR8U3, MYDGF, SYK, KLK4, ZNF71, ZWINT, ANAPC15, HOATZ, EBP, HDAC9, CHRNE, SNRNP25, LSM3, CPNE5, PCLAF, GDPD2, DAPP1, TMEM156, RRM2, H4C3, ETS2, PSMA3, MKI67, STAP1, MED25, NME1, CCNB2, C20orf202, ST6GAL1, CADM1, MAN2B1, CCNC, OR4F21, EAF2, ODC1, ALG2, ADAM19, NEURL4, PEX26, MRPS34, LAT2, FCRL1, VPS51, TMUB2, TK1, CCDC88A, TPX2, TNFRSF10C, SEL1L3, DOK3, GLYAT, SLC16A8, USP18, IMPDH2, ANKRD34C, SLC35B1, NUSAP1, ZNF613, MYBL2, DRAM2, MLEC, EXOSC6, CD74, JMJD8, SMC2, MTNR1B, TOP2A, RASGRP1, LSM12, CNR2, HMGXB4
Column: media-2.xlsx-imm_20-gene

Paper: PMC11952505 (part 3 of 5)
